Gene lists read by software from the paper's tables and supplementary files (Rummagene). Names were converted to human gene symbols, whatever the organism studied; row order is not kept.

Genes (137): SETBP1 IGF2 FGF10 AMH TARDBP LIPH SLC12A5 NR5A1 CIROZ HDAC9 CRH CYP3A4 CDH15 GJA1 AUTS2 CD34 FOXA2 SMARCAD1 CYP3A5 CFLAR FGF18 BRAF SLC14A2 ERCC2 HR KITLG MAPT MAPK1 CYP21A2 KANSL1 OPHN1 VSIG10L2 WNT10A SOX9 EDA2R APEX1 KLK3 HGF SPPL2C KIR3DL1 CD200 IGF1 EDA RUNX1 EDAR SMARCD1 CDKN1C FGF5 EDNRA XRCC1 VDR GPER1 SHBG ALX4 SRY BCL2 SHH PTGDS RANBP2 WNT6 CYP19A1 TMPRSS2 ZPR1 DKK1 CYP3A7 TP63 FOXN1 LPP TBX15 NR1H2 SNRPE STS CYP17A1 NR0B1 FOXC1 SRD5A1 WT1 PTCH1 CTNNB1 KCNJ1 RBM28 INS DDX11 AKR1D1 KRT15 UGT1A1 FDXR NR3C2 LPAR6 PRDM1 RUNX2 PRL CDH3 HDAC4 LSS SASH1 TWIST2 PTGS1 HOXC12 MRPS22 PAX1 RPL21 FGF7 MTHFR PIEZO2 IVL XIAP RIN2 PTGES SRD5A3 LEP DSG4 AR LEF1 IGF1R TGFB2 SRD5A2 PPARG PTGDR2 H6PD PPARGC1A CLDN1 SFRP1 CDSN CXXC5 KRT74 TWIST1 SSPN BCR TGFB1 APCDD1 AHSG KIT WNT10B FAR2 TUBA4A CDKN2A
Column: DataSheet1.csv--Gene_Symbol

Genes (11): SHH HDAC9 SRD5A2 DSG4 AHSG PTGDS FGF18 KRT74 KIT TGFB2 PTGDR2
Column: DataSheet5.csv--Gene_Name

Paper: PMC13796168
